Paper: PMC13810908
Gene lists read by software from the paper's tables and supplementary files (Rummagene). Names were converted to human gene symbols, whatever the organism studied; row order is not kept.

Column: 12967_2026_8799_MOESM2_ESM.pdf-0-CD53
Genes (30): TSPAN33, UPK1B, PRPH2, TSPAN32, CD151, CD63, TSPAN7, TSPAN31, TSPAN2, CD37, TSPAN18, TSPAN1, CD82, TSPAN15, CD81, TSPAN13, TSPAN6, TSPAN16, TSPAN3, TSPAN17, CD9, TSPAN11, TSPAN10, TSPAN9, TSPAN19, TSPAN14, TSPAN5, TSPAN4, TSPAN8, TSPAN12

Column: 12967_2026_8799_MOESM2_ESM.pdf-4-IFNG
Genes (24): IL13, IL6, TNF, CCL2, OSM, IL5, IL27, IL15, TNFSF10, IL1A, CSF1, IL1B, IL33, IL18, IFNB1, PF4, CD40LG, CNTF, CSF2, TNFSF11, IFNA4, CCL5, CXCL12, IL7
